Paper: PMC4091419
Source: Rummagene, which extracts columns of genes from supplementary tables. Genes are given as human symbols even where the study used another organism, and not in the table's order.

Column: rdis-2-e28859.nxml--SAGA_chromatin_modifying_complex_members
Caption: chromatin modifying complex.9 SAGA is a large multi-protein complex comprised of approximately 20 subunits (**Table 1**)  Table 1. The SAGA chromatin modifying complex is highly conserved. Members of the SAGA complex from Human, Drosophila melanogaster, and Saccharomyces cerevisiae are listed along with their approximate molecular massHumanGcn5/PCAFADA2BADA3SGF29SPT7LADA1SPT3Xp38IPTRRAPTAF9TAF10TAF12TAF5LSAP130TAF6LUSP22ATXN7L3ENY2ATXN7
Genes (15): ATXN7, ATXN7L3, ENY2, SAP130, SGF29, SUPT7L, TADA2B, TADA3, TAF10, TAF12, TAF5L, TAF6L, TAF9, TRRAP, USP22
